Paper: PMC5179088
Source: Rummagene, which extracts columns of genes from supplementary tables. Genes are given as human symbols even where the study used another organism, and not in the table's order.

Column: pone.0168750.s001.xlsx-Protein_Quantification-Gene
Caption: among which, 2250 proteins were common to all four biological replicates (Fig 2E and **S1 Table**)  Protein quantification in the shell gland epithelium of hens laying light and dark eggs.(XLSX)  Click here for additional data file
Genes (1742): AADAT, AASS, ABAT, ABCB7, ABCC4, ABCD3, ABCE1, ABHD12, ABHD6, ABR, ABRACL, ACAA1, ACACA, ACAD8, ACAD9, ACADS, ACAT1, ACAT2, ACBD3, ACLY, ACO2, ACOT11, ACOT13, ACOT9, ACOX1, ACOX2, ACOX3, ACP1, ACP2, ACP6, ACSBG2, ACSF2, ACSL1, ACSL3, ACSL5, ACSS1, ACSS2, ACSS3, ACTA1, ACTL6A, ACTR10, ACTR1A, ACTR3, ACYP1, ACYP2, ADA, ADAM10, ADCK1, ADD1, ADD3, ADH5, ADI1, ADK, ADPRHL1, ADSL, ADSS1, ADSS2, AFG1L, AFG3L2, AFTPH, AGA, AGPS, AGR2, AGT, AHSA1, AHSG, AIFM2, AIMP1, AIMP2, AK1, AK2, AK3, AK9, AKAP1, AKR1A1, AKR1B10, AKR1D1, AKT1, ALDH1A1, ALDH1L2, ALDH3A2, ALDH6A1, ALDH7A1, ALDOC, ALG2, ALG6, ALG8, ALYREF, ANGEL1, ANK1, ANK3, ANKFY1, ANKMY2, ANKRD17, ANKRD44, ANKS1A, ANXA1, ANXA2, ANXA5, ANXA6, ANXA7, AOX1, AP1G1, AP1M1, AP1S2, AP2A2, AP3M1, AP3S1, APEH, APMAP, APOA1, APOA4, APOB, APOOL, APP, APPL1, APTX, AQR, ARCN1, ARF1, ARF5, ARF6, ARFGAP1, ARFGAP3, ARFGEF2, ARFGEF3, ARFRP1, ARHGAP12, ARHGAP24, ARHGDIA, ARHGEF12, ARHGEF26, ARHGEF28, ARID1B, ARL5B, ARL6, ARL8A, ARL8B, ARMH3, ARPC1A, ARPC2, ARPC3, ARPC4, ARPC5, AS3MT, ASAH1, ASCC1, ASCC2, ASH2L, ATAD1, ATG3, ATG4B, ATG7, ATIC, ATP1B3, ATP2B4, ATP5F1C, ATP5ME, ATP5PB, ATP6AP1, ATP6V0A1, ATP6V0D1, ATP6V1A, ATP6V1C2, ATP6V1D, ATP6V1E1, ATP6V1G1, ATP8A1, ATP8A2, ATP9A, ATXN10, ATXN2, AUH, AVEN, B3GLCT, BABAM2, BAG3, BAIAP2L1, BCAP29, BCAS3, BCAT1, BCL2L1, BDH2, BET1L, BIRC6, BLMH, BLTP2, BMPR2, BPNT1, BRD2, BSDC1, BSG, BUB3, BZW1, BZW2, C17orf75, C1GALT1, C2CD5, C5, C7, C8A, C8B, C9orf78, CACYBP, CADM1, CADPS2, CALCOCO2, CAMK2G, CAP2, CAPN11, CAPN2, CAPRIN1, CAPZB, CARS2, CASP3, CASP6, CASP7, CAST, CAVIN1, CBFB, CBR1, CC2D1B, CCAR1, CCDC12, CCDC134, CCDC149, CCDC25, CCDC43, CCDC47, CCDC51, CCDC93, CCNK, CCNY, CCNYL1, CCT2, CCT4, CCT5, CCT8, CCZ1, CD276, CD2AP, CD99, CDC23, CDC42, CDC42BPA, CDC42BPB, CDC50A, CDC5L, CDH13, CDH2, CDK11B, CDK18, CDK19, CDK6, CDKN2AIP, CDKN2C, CELF1, CETN2, CFAP52, CFL2, CHCHD3, CHCHD4, CHCHD6, CHEK2, CHGA, CHID1, CHM, CHMP5, CHMP7, CHN1, CHP1, CIAO3, CIB1, CISD1, CKAP4, CKAP5, CLASP1, CLCC1, CLCN5, CLDN1, CLINT1, CLIP1, CLPTM1L, CLPX, CLTB, CLTC, CLUH, CLXN, CMC1, CMPK1, CMTR1, CNDP2, CNOT1, CNOT10, CNOT2, CNOT6L, CNP, COBL, COBLL1, COG2, COG3, COG4, COG6, COL1A2, COL4A2, COL6A3, COMMD10, COMMD2, COMMD4, COMMD5, COMMD7, COMT, COMTD1, COPB1, COPB2, COPE, COPG1, COPG2, COPS2, COPS3, COPS4, COQ3, COQ6, COQ8A, COQ9, CORO1C, CORO2A, COTL1, COX15, COX20, COX4I1, COX5A, COX7A2, COX7C, COXFA4, CPD, CPOX, CPT1A, CRABP1, CRELD2, CRIP1, CRNKL1, CRYL1, CRYM, CRYZ, CSDE1, CSE1L, CSNK2A1, CSPG4, CSRP1, CSTF2, CSTF3, CTBS, CTH, CTNNA1, CTNNBL1, CTPS2, CTR9, CTSA, CTSD, CTTN, CUL2, CUL3, CUL4A, CUL4B, CUL5, CYB5A, CYB5B, CYB5R3, CYCS, CYFIP1, CYP20A1, CYP27A1, CYP46A1, CYP51A1, DAAM2, DAB2, DAGLB, DAP3, DARS1, DAZAP1, DBI, DBT, DCN, DCTN3, DCTN6, DCX, DDAH1, DDRGK1, DDT, DDX1, DDX3X, DDX42, DDX46, DDX5, DECR2, DENND11, DENND4C, DENR, DERA, DGKZ, DHRS11, DHRS7, DHRSX, DHTKD1, DHX15, DHX29, DIABLO, DIP2C, DIS3, DIS3L2, DKC1, DKK3, DLAT, DLD, DLG1, DLX1, DMAC2L, DMD, DNAAF10, DNAAF2, DNAI1, DNAI2, DNAJA2, DNAJB14, DNAJB4, DNAJB6, DNAJC1, DNAJC10, DNAJC11, DNAJC2, DNAJC3, DNAJC8, DNASE2B, DNM1L, DNPEP, DOCK9, DOP1A, DOP1B, DPF3, DPH5, DPH7, DPM1, DPP9, DPY30, DPYD, DPYSL3, DR1, DRG2, DSP, DST, DSTN, DTNA, DTWD1, DTX3L, DYNC1H1, DYNC1I1, DYNC1I2, DYNC1LI1, DYNC1LI2, DYNC2LI1, DYNLL2, DYNLT1, DYRK1A, DYSF, ECHDC1, ECHDC2, ECHDC3, ECHS1, ECI2, ECPAS, EDEM3, EDIL3, EEA1, EEF1A1, EEF1B2, EEF2K, EFHD1, EFL1, EFTUD2, EHD3, EHHADH, EIF1AY, EIF2A, EIF2AK2, EIF2B3, EIF2B5, EIF2S1, EIF2S3B, EIF3I, EIF3L, EIF3M, EIF4A2, EIF4E2, EIF4G2, EIF4G3, EIF5, EIF5B, EIPR1, ELMO2, ELP1, ELP3, EMB, EMC1, EMC3, EMC7, EML4, ENDOD1, ENPP4, ENPP6, ENTPD1, ENTPD5, EPB41L5, EPCAM, EPHB2, EPHB3, EPHX2, EPN3, EPRS1, EPS15, EPS15L1, ERAP1, ERBIN, ERC1, ERGIC2, ERH, ERI3, ERLEC1, ERMP1, ERN1, ERO1A, ERP44, ESD, ESRP2, ETF1, ETFA, ETFRF1, EWSR1, EXD2, EXOC1, EXOC4, EXOC5, EXOC6B, EXOSC3, EZR, F13A1, F2, F9, FADD, FAF1, FAF2, FAM114A1, FAM114A2, FAM120B, FAM135A, FAM13A, FAM151B, FAM162A, FAM174B, FAM185A, FAM3C, FAM3D, FARP1, FARP2, FARSB, FBLN1, FBP1, FBXL15, FBXO7, FDPS, FERMT1, FERMT2, FETUB, FGG, FHIT, FHL1, FHOD1, FKBP15, FKBP3, FKBP8, FLII, FLNB, FMR1, FN1, FNBP1, FNDC3A, FOCAD, FOLH1, FRMD1, FUBP1, FUBP3, FUCA2, FXN, FXR1, G3BP1, G3BP2, GAB1, GABARAPL1, GABPA, GALC, GALE, GALK1, GALM, GALNT2, GANC, GAPDH, GAPVD1, GBF1, GBGT1, GC, GCC2, GCLC, GCLM, GCN1, GDA, GDE1, GDI2, GEMIN5, GET4, GFM1, GLA, GLIPR2, GLO1, GLOD4, GLRX, GLRX3, GLT8D1, GMFB, GMPS, GNAI1, GNAO1, GNAQ, GNB1, GNB4, GNE, GNG4, GNPAT, GNPDA2, GNPNAT1, GNPTG, GOLGA1, GOLGA7, GORASP2, GOSR1, GPD1L, GPD2, GPHRB, GPI, GPR107, GPS1, GPX3, GRHPR, GRPEL1, GSK3B, GSTA3, GSTA4, GSTK1, GSTZ1, GTF2A1, GTF2F2, GUK1, GUSB, HACD3, HACL1, HADH, HADHA, HADHB, HBS1L, HCCS, HDAC2, HDAC4, HDDC3, HDLBP, HEATR5B, HEBP1, HECTD1, HERC1, HERC2, HERC4, HEXB, HGFAC, HGS, HID1, HK1, HM13, HMGB3, HMGN1, HMOX2, HNMT, HNRNPA0, HNRNPA2B1, HNRNPA3, HNRNPAB, HNRNPH3, HNRNPM, HNRNPU, HP1BP3, HPCAL1, HPF1, HPGDS, HPRT1, HSD11B2, HSD17B4, HSDL1, HSDL2, HSP90AB1, HSPA4L, HSPA8, HSPB8, HSPD1, HSPE1, HTT, HYOU1, IAH1, IARS1, IARS2, IBA57, ICA1, IDNK, IFI6, IFT122, IFT140, IFT172, IFT22, IFT52, IFT56, IFT57, IFT74, IFT80, IFT81, IGF2R, IGLL1, IL1RAP, IL6ST, ILF2, ILKAP, IMMT, IMPA2, INPP5F, INTS4, INTS7, IPO11, IPO7, IQGAP2, ISCA2, IST1, ITFG1, ITGB1, ITIH2, ITM2A, ITPA, ITPR1, ITSN2, JAK2, JPT1, JUP, KARS1, KDM3B, KDSR, KGD4, KIAA1217, KICS2, KIF1B, KIF21A, KIF2A, KIF5B, KIF5C, KIFAP3, KPNA1, KPNA4, KPNA6, KRT19, KYAT3, L2HGDH, L3HYPDH, LACTB, LAMB1, LAMP2, LAMTOR5, LANCL1, LAP3, LARP4B, LARP7, LARS1, LCMT1, LCP1, LDAH, LDHA, LDHD, LEMD2, LGALS1, LGALS2, LGALS3, LGALSL, LGMN, LIMCH1, LLGL1, LLGL2, LMCD1, LMNB1, LMNB2, LONP2, LPCAT1, LPCAT2, LPP, LRBA, LRPAP1, LRPPRC, LRRC1, LRRC40, LRRC57, LRRC59, LSM14A, LSM4, LSM6, LSM8, LSP1, LTN1, LVRN, LXN, LYPLA2, LYZ, MACF1, MADD, MAGI1, MAGI3, MAGT1, MAN2A1, MAN2B2, MAN2C1, MANF, MAOA, MAP1B, MAP2K1, MAP2K2, MAP2K6, MAP4K5, MAP7D2, MAPKAPK2, MAPRE1, MARK1, MARK3, MCCC1, MCM3AP, MCTS1, MCU, MCUB, MCUR1, ME1, MED14, MED20, MEMO1, MEPE, METAP1, METAP2, METTL16, MFGE8, MGST2, MGST3, MICU1, MICU2, MIF, MINDY3, MIPEP, MLF1, MLIP, MMAA, MMS19, MOB1B, MOB4, MOCS3, MON2, MPC2, MRE11, MRPL1, MRPL10, MRPL18, MRPL19, MRPL22, MRPL37, MRPL39, MRPL40, MRPL41, MRPL46, MRPL48, MRPS11, MRPS18C, MRPS22, MRPS23, MRPS25, MRPS27, MRPS31, MRPS5, MRPS9, MSI1, MSI2, MSRA, MSTO1, MTA1, MTAP, MTERF2, MTFMT, MTFR1L, MTHFD1, MTHFD1L, MTMR1, MTMR6, MTMR8, MTOR, MTPAP, MTREX, MTX2, MVD, MVK, MX1, MYCBP2, MYH10, MYH11, MYLK, MYO18A, MYO1B, MYO1C, MYO1D, MYO1E, MYO1H, MYO6, MYOF, NAA15, NAA30, NAA35, NADK2, NAMPT, NANS, NAPG, NARS2, NAXD, NBEAL1, NCK2, NCLN, NCSTN, NDEL1, NDRG3, NDUFA1, NDUFA10, NDUFA5, NDUFA9, NDUFAF1, NDUFAF4, NDUFAF5, NDUFB5, NDUFB6, NDUFS1, NDUFS3, NDUFS5, NDUFS6, NDUFS7, NDUFV3, NECAP2, NEK6, NEK7, NEK9, NELFA, NELFB, NENF, NEO1, NF1, NGLY1, NHLRC2, NHLRC3, NIBAN1, NIF3L1, NIPSNAP2, NIT1, NIT2, NME2, NMI, NMT1, NONO, NOP58, NOS1, NOXA1, NPC2, NPEPL1, NPLOC4, NQO2, NR2F2, NSDHL, NSF, NSUN2, NT5C2, NT5DC1, NTPCR, NUB1, NUBP1, NUBPL, NUCB2, NUDC, NUDT1, NUDT12, NUDT13, NUDT21, NUMA1, NUP107, NUP133, NUP153, NUP155, NUP37, NUP43, NUP85, NUTF2, OCIAD1, OCRL, ODAD2, ODAD4, OGA, OGDH, OLA1, OPA1, OPTN, ORAI1, OSBP2, OSBPL1A, OSBPL2, OSBPL3, OSBPL5, OSBPL8, OSBPL9, OSCP1, OSTF1, OSTM1, OTULINL, OXCT1, OXNAD1, OXSR1, P2RX4, P2RX7, P3H1, P4HA1, PABPC4, PACS1, PAFAH1B1, PAFAH1B2, PAICS, PAIP1, PAK2, PALM2AKAP2, PALMD, PALS1, PAPSS1, PAPSS2, PARD3, PARVA, PARVB, PBLD, PCBD2, PCCA, PCID2, PCMT1, PCYT1A, PCYT2, PDCD10, PDCD2L, PDCD4, PDE4D, PDE5A, PDE8A, PDHA1, PDIA5, PDIA6, PDK3, PDLIM1, PDLIM3, PDLIM5, PDLIM7, PDPK1, PDS5A, PDS5B, PDXK, PEAK1, PEBP1, PECR, PEPD, PER2, PEX14, PEX3, PFDN4, PFKFB4, PFKL, PFKP, PFN2, PGAM1, PGD, PGGT1B, PGK1, PGM1, PGM2L1, PGM3, PGM5, PGR, PGRMC1, PGRMC2, PHB2, PHKA1, PHKB, PHYKPL, PIGK, PIGR, PIGT, PIGU, PIK3AP1, PIK3R1, PIN4, PIP4K2A, PISD, PITPNB, PITRM1, PKM, PKN2, PLA2G4A, PLA2G6, PLA2G7, PLAA, PLBD2, PLCD1, PLCXD1, PLCXD3, PLEK2, PLIN2, PLIN4, PLOD2, PLPBP, PLS1, PLS3, PLXNA1, PLXNB1, PM20D1, PMM2, PMPCB, PNPLA7, PNPLA8, POFUT1, POGLUT1, POLD3, POLDIP3, POLR2B, PON2, POR, PPA1, PPA2, PPCS, PPFIBP1, PPFIBP2, PPID, PPIF, PPIL3, PPM1A, PPM1E, PPM1H, PPME1, PPP1CC, PPP1R12A, PPP1R8, PPP2CA, PPP2R2D, PPP2R5A, PPP2R5E, PPP3CB, PPP4R3A, PPP6C, PPT1, PPWD1, PRDX1, PRDX3, PRDX4, PRDX6, PREP, PRKAA1, PRKACB, PRKAR1A, PRKAR2A, PRKAR2B, PRKCD, PRKCH, PRKD1, PRKG1, PRMT9, PRPF4, PRPF40A, PRPF8, PRPSAP2, PSAT1, PSMA3, PSMA4, PSMA6, PSMB1, PSMB4, PSMC1, PSMC2, PSMC3, PSMC6, PSMD1, PSMD11, PSMD12, PSMD14, PSMD2, PSMD6, PSMD9, PSME3, PSME4, PSMG1, PSMG2, PSMG3, PSPC1, PTBP1, PTEN, PTER, PTGR1, PTGR2, PTP4A2, PTPMT1, PTPN1, PTPN11, PTPRF, PTPRG, PTPRJ, PTRH2, PTS, PUM2, PWP1, PXMP4, PXN, PYCR2, PYGB, PYROXD1, QRSL1, QSOX2, RAB10, RAB11B, RAB14, RAB18, RAB20, RAB22A, RAB27A, RAB2A, RAB32, RAB33B, RAB35, RAB3GAP1, RAB3GAP2, RAB43, RAB5A, RAB8B, RAB9B, RABEP1, RABGAP1L, RABGGTB, RAD23B, RAD50, RAE1, RAF1, RAMAC, RAN, RANGAP1, RAP1GDS1, RAPGEF1, RARRES1, RARS1, RARS2, RASAL2, RBBP4, RBM25, RBM26, RBM33, RBM39, RBM47, RBMS1, RBMX, RBP7, RBSN, RDX, REEP5, RELCH, RELL1, REPS1, RER1, RFC1, RFC3, RFK, RGN, RHOA, RHOB, RHOG, RHOT1, RHOT2, RHPN2, RINT1, RIPK1, RMND1, RNASET2, RNGTT, RNH1, RNMT, RNPS1, RO60, RP2, RPA1, RPA3, RPAP3, RPIA, RPL12, RPL13, RPL15, RPL22, RPL27, RPL27A, RPL32, RPL35A, RPL37A, RPL39, RPL4, RPL6, RPL7A, RPLP0, RPN1, RPN2, RPS12, RPS13, RPS14, RPS15A, RPS16, RPS17, RPS20, RPS21, RPS23, RPS24, RPS3, RPS4X, RPS6, RPS6KA3, RPS6KB1, RPS7, RRAS2, RRBP1, RSPH9, RTCB, RTN1, RTN4IP1, RUFY3, RUVBL1, RWDD4, SAMHD1, SAMM50, SAR1A, SAXO2, SBNO1, SCAMP1, SCCPDH, SCFD1, SCIN, SCP2, SDC1, SDF4, SDHA, SDR16C5, SEC13, SEC23A, SEC23B, SEC23IP, SEC24A, SEC24C, SEC24D, SEC31B, SEC61A1, SEC61B, SEC62, SEC63, SEH1L, SEL1L, SELENBP1, SELENOK, SELENOS, SEMA3G, SEMA4G, SEPHS1, SEPSECS, SERAC1, SERBP1, SERHL2, SERPINB5, SERPINB6, SERPINC1, SERPINE2, SERPINF1, SERPING1, SERPINH1, SF3A3, SF3B1, SFXN3, SFXN5, SGCG, SGPL1, SGSM3, SH3BGRL, SH3BGRL2, SH3BP4, SH3GLB1, SH3KBP1, SH3YL1, SHMT1, SIL1, SKIC3, SKIC8, SLC12A2, SLC13A5, SLC16A7, SLC22A15, SLC25A12, SLC25A13, SLC25A15, SLC25A24, SLC25A3, SLC25A4, SLC25A5, SLC26A5, SLC27A6, SLC2A1, SLC30A7, SLC33A1, SLC34A2, SLC35C1, SLC44A1, SLC4A7, SLC5A8, SLC60A2, SLC9A2, SLK, SLMAP, SMAD1, SMAP1, SMARCA2, SMARCB1, SMC3, SMCHD1, SMG6, SMPD4, SMS, SNAP23, SNAP91, SNF8, SNRPA1, SNRPD3, SNRPE, SNRPF, SNTN, SNW1, SNX1, SNX18, SNX2, SNX3, SNX30, SNX4, SNX5, SNX6, SNX7, SNX9, SOAT1, SOD1, SOD3, SORL1, SPAG6, SPARC, SPATA20, SPCS2, SPCS3, SPG21, SPHKAP, SPINT1, SPTAN1, SPTLC1, SRC, SRI, SRP14, SRP54, SRP72, SRP9, SRSF10, SSB, ST13, ST14, STAT1, STAU1, STEAP3, STK26, STK38, STK4, STOM, STRN, STT3B, STX17, STX18, STX6, STXBP3, STXBP5, SUB1, SUCLG2, SUFU, SUGT1, SULT1B1, SUMF2, SUMO1, SUPT6H, SURF4, SVIL, SWAP70, SYAP1, SYNE2, SYNM, SYNPO2, SYNRG, TAB1, TAF15, TAF5, TAGLN, TANC1, TAOK3, TAPT1, TARDBP, TARS1, TARS3, TAX1BP3, TBC1D13, TBC1D23, TBC1D4, TBC1D8B, TBCA, TBCD, TBCE, TBCEL, TBK1, TBXAS1, TCEA1, TCERG1, TCOF1, TCP1, TDP1, TEAD1, TELO2, TEX10, TEX264, TF, TFG, TFRC, THNSL2, THUMPD2, TIA1, TIGAR, TIMM21, TIMM44, TIPRL, TJP2, TJP3, TKT, TLE3, TLN1, TLR3, TM9SF2, TM9SF4, TMC7, TMED2, TMEM167A, TMEM245, TMEM263, TMLHE, TMOD3, TMPO, TMPRSS4, TMX3, TMX4, TNIK, TOLLIP, TOM1, TOM1L1, TOM1L2, TOP1, TOP2B, TOR1A, TOR1AIP2, TOR4A, TP53I3, TP53RK, TPD52L2, TPI1, TPM1, TPM2, TPM3, TPMT, TPP2, TPRKB, TPT1, TRA2B, TRAPPC11, TRAPPC12, TRAPPC13, TRAPPC2, TRAPPC2L, TRAPPC3, TRAPPC4, TRIM23, TRIM25, TRIT1, TRNT1, TSC2, TSG101, TSLIG1, TSLIG3A, TSLIG3B, TSN, TSPAN15, TSPAN6, TSPAN8, TSPO, TST, TTC19, TTC21B, TTC27, TTC38, TTC39A, TTC39B, TTC7B, TTC8, TTLL12, TUBAL3, TUBB2B, TUBGCP2, TWF1, TWF2, TXN, TXNDC12, TXNDC17, TXNRD2, U2SURP, UBA3, UBA6, UBAP2L, UBE2A, UBE2D3, UBE2I, UBE2J1, UBE2K, UBE2V1, UBE3C, UBE4B, UBFD1, UBR1, UBXN4, UBXN6, UCHL1, UCHL3, UEVLD, UFL1, UFM1, UFSP2, UGGT1, UGGT2, UGT8, UHRF2, UPF1, UQCR10, UQCR11, UQCRC1, UQCRC2, USO1, USP10, USP13, USP14, USP24, USP4, USP40, USP47, USP5, USP7, USP8, UTRN, UXS1, VAPB, VBP1, VCL, VILL, VIPAS39, VMA21, VNN1, VPS13A, VPS13C, VPS26C, VPS35, VPS36, VPS37B, VPS4B, VPS50, VSIG1, VSNL1, VTI1A, VTI1B, VWA8, VWF, WASL, WBP11, WBP2, WDFY1, WDFY2, WDR1, WDR18, WDR19, WDR37, WDR45B, WDR48, WDR5, WFS1, WLS, WWC2, XPC, XPNPEP1, XPNPEP3, XPO4, XPO5, XPO7, XPOT, XRN2, XYLB, YARS1, YES1, YIPF4, YWHAG, YWHAQ, ZC3H7B, ZC3HAV1, ZDHHC13, ZFYVE1, ZFYVE27, ZNF207, ZNF326, ZZEF1

Column: pone.0168750.s002.xlsx-Differentially_proteins-Gene_Name
Caption: differentially expressed proteins. These included 65 significantly up-regulated proteins and 82 significantly down-regulated proteins (**S2 Table**)  Significantly altered proteins in the shell gland epithelium of hens laying light and dark eggs.(XLSX)  Click here for additional data file
Genes (132): ACACA, ACADSB, ACAT1, ACSBG2, ADK, AKR1A1, ANXA11, ANXA4, ANXA7, APOOL, ARL3, ARPC5, ATP5F1A, ATP5F1C, ATP5PB, ATP6V1A, BAG3, BAIAP2L1, BCAT1, C8B, CARHSP1, CAT, CDH13, CELSR1, CGN, CKMT1A, CLIC2, COPS5, CORO2A, COX7A2L, COXFA4, CSPG4, CTBP1, CTPS1, DCAF1, DDT, DIP2B, DIS3, DNAJC11, DYNC1I2, ECHDC2, ECHDC3, EDIL3, EEF1B2, ERLIN2, ESD, EWSR1, FASTKD4, FMR1, FUBP1, FUNDC2, FXR1, G3BP1, GALK1, GAPVD1, GET4, GLIPR2, GNPNAT1, GSTK1, GUK1, HACD3, HMGB3, IBA57, IFT56, ITGB1, LAD1, LGALS3, LPP, LRRC40, LUC7L2, MAPKAPK2, MAPKAPK3, MAT2B, MATR3, MIA3, MRPS34, MT-ND5, MTMR1, NBEAL1, NCK2, NDUFA10, NDUFA5, NDUFA8, NDUFAB1, NECAP2, NHLRC3, NUDT16L1, OGDH, OSCP1, PAIP1, PEBP1, PPT1, PSMB4, PSMD11, PSMF1, PSMG2, PXN, RAB33B, RAP1A, RARRES1, RELCH, RIDA, RPL10A, RPL15, RPL35, RPL38, RPL4, RPL9, RPN1, RPS4X, SBNO1, SCAMP2, SCPEP1, SERPINH1, SLC25A3, SLC25A5, SLK, SMAP1, SMARCD2, SMC3, SNRPA1, SNTB1, SNTN, SRI, TF, TOLLIP, TPD52, TPI1, TPM3, TPPP, TSPO, YKT6
